Source: Rummagene, which extracts columns of genes from supplementary tables. Genes are given as human symbols even where the study used another organism, and not in the table's order.

Genes (19): ACAN ADAMTS4 ADAMTS5 CCL2 CCN4 CCND1 COL10A1 COL1A1 COL2A1 EPAS1 HIF1A LEF1 MMP13 MMP3 PCNA RUNX2 TBP TCF4 TCF7
Column: mmc1.docx-1-GENE_NAME_in_alphabetical_order
Caption: Multimedia component 1

Paper: PMC9718226
